Paper: PMC3465518
Gene lists read by software from the paper's tables and supplementary files (Rummagene). Names were converted to human gene symbols, whatever the organism studied; row order is not kept.

Column: v1.xml-Table_1-Gene_name_gene_symbol
Genes (32): AKAP6 ARHGEF7 BCL11A CCDC190 DLG2 EBF1 EBF2 GRIA3 HS2ST1 IKZF3 KIAA0825 LHX6 MALSU1 MAP2K5 MGMT NUF2 PACC1 PDK1 PDK3 PKD2L1 PKN2 RAB11FIP2 RBL1 RGS4 RSRC1 SCD SFXN5 TCF4 TECTB ZBTB20 ZNF407 ZNF503
